Source: Rummagene, which extracts columns of genes from supplementary tables. Genes are given as human symbols even where the study used another organism, and not in the table's order.

Genes (50): NAPSA, TFPI, ABCA3, NRGN, MFSD2A, SFTPD, RACK1, DCXR, LDHB, SFTPC, ZFP36, LRRK2, CXCL17, C16orf89, AQP3, MUC1, DUSP6, AK1, SDR16C5, MSMO1, SFTPA2, CA2, FGGY, SERPINA1, AREG, FOS, C3, TSC22D1, HHIP, FABP5, LAMP3, SFTPA1, EPHX1, SLPI, NNMT, CXCL2, CEBPD, SLC34A2, AGR2, DBI, NPC2, NFKBIA, WIF1, CTSH, PIGR, TCIM, MGST1, PGC, C11orf96, PLA2G1B
Column: NIHMS1988776-supplement-Table_S1.xlsx-AT2_gene_signatures-AT2_vs_AT1

Genes (49): SLC22A31, WIF1, C11orf96, S100A14, SFTPC, ABCA3, NPC2, FGGY, SFTPA2, CTSH, MALL, LRRK2, SLC34A2, CPB2, LPCAT1, CA2, PGC, MSMO1, AK1, SFTPA1, HHIP, LAMP3, NNMT, ALOX15B, C16orf89, AREG, SFTPB, SOD3, C4BPA, FASN, SFTA2, RGS16, SDR16C5, NFKBIA, SCD, DBI, MFSD2A, PLA2G1B, PEBP4, SERPINA1, TFPI, MUC1, DRAM1, NAPSA, C2, DCXR, SFTPD, GKN2, NRGN
Column: NIHMS1988776-supplement-Table_S1.xlsx-AT2_gene_signatures-AT2_vs_Epi

Genes (49): SLC39A8, GKN2, LAMP3, KRT8, NAPSA, SLC22A31, RNF145, SDC4, CXCL17, SELENOP, SFTPA2, TFPI, SFTPA1, MFSD2A, RGS16, C11orf96, S100A14, WIF1, C4BPA, ABCA3, SDR16C5, SFTA2, CTSH, SLPI, C16orf89, LRRK2, HOPX, MSMO1, SFTPC, MUC1, FGGY, SELENBP1, C3, SLC34A2, HHIP, RNASE1, PIGR, PEBP4, KRT18, CLDN18, PLA2G1B, PGC, SFTPB, LPCAT1, SFTPD, CEBPD, MALL, AK1, SOD3
Column: NIHMS1988776-supplement-Table_S1.xlsx-AT2_gene_signatures-AT2_vs_All

Genes (1754): CNTLN, TACC2, HMGB3, CDC6, TMOD3, C6orf132, ARF1, ZNF706, FAH, CCDC51, MVP, H2AX, PLIN2, HCFC1R1, DBN1, NSD2, RBMS3, PGRMC1, MGME1, SPOP, MYH10, RHOBTB3, NT5DC2, SLC39A7, TNFAIP1, TMEM45B, TUBA1C, TRIB3, LSM4, ACAT2, MAF, FGL1, PKMYT1, NAV2, PIF1, C9orf40, CDKN3, PRKAR1A, CALU, LRRC1, CD55, TEC, VIM, TLNRD1, RRBP1, SLC7A5, KIF23, RAB25, MRPS6, HMSD, PTMS, NECTIN2, UBE2S, SAC3D1, DKK1, IRF2BPL, SLC3A2, TIMP3, PTPRJ, ABCG2, MTPN, IRS1, TPM1, NEK2, PARPBP, CCNI, AARS1, CKS1B, N4BP1, MTUS1, COL4A1, LYAR, TACC3, NPTX1, DTX4, GALNT1, MALSU1, CCDC6, NAA50, MRPL33, DYNLL1, SNAPC1, E2F8, TFG, PGAM1, TMBIM1, ZNF462, SLC27A6, NNAT, EED, RNH1, ISG20, CYBRD1, ARHGAP44, H1-2, SDF2L1, RHNO1, MMS22L, NUCLEOLIN, ERG28, GALNT3, TEAD1, SMAGP, E2F7, PLD3, SMAP1, ARHGEF28, NUDT21, HNRNPA2B1, MASTL, DMKN, DTYMK, ESCO2, TGFB2, NFE2L2, MFHAS1, CMAS, STARD7, HSPB1, RALBP1, FKBP1A, FANCG, RPS27L, PCYT2, ARHGEF39, RASSF9, RTKN2, CA9, PHLDA3, SEC13, AJUBA, SBDS, OTULINL, HSD17B7, PTPN1, MATN3, MYL11, HNRNPA0, GRAMD1A, DUSP14, EFNA1, PIGS, CCP110, OSR1, SEC61G, RCN1, PGAP4, CENPL, SHMT1, SUGCT, CMC2, ADRB2, CHCHD6, YARS1, TAOK3, PACSIN3, HMGN3, FANCI, YWHAH, APBB2, CHEK1, TTF2, SULF1, PRSS23, FLRT3, PARVA, NCOR2, DHRS7, HOMER1, NPC1, ALDH3B1, PXMP4, RBBP7, PABPC4, SLC29A4, ITGB3BP, TRA2B, PLEKHA1, NDC80, EBPL, SAR1A, GGT5, HACD1, NAPSA, PPL, TMED10, SMYD3, MOCOS, AGR2, ARPC5, SUPT16H, SPTSSA, AQP3, RFWD3, RAB32, WDR25, MELK, HMMR, GPRIN2, FUCA2, PRELID1, HNRNPAB, UBE2E2, ATP5PO, FOSB, ARHGAP29, SUSD2, NDC1, FZD2, PREP, MTHFD2L, TBC1D2, RACGAP1, ERCC6L, H2AZ2, ANKRD37, ACTB, VWA1, TNS3, SLC35E1, LLGL2, POGLUT3, PKP4, POLE, SLPI, PTTG1IP, PTRHD1, KRTAP3-1, WBP11, KIF20A, AOPEP, GATA6, STT3B, LIG1, MYOF, CENPW, ADAMTS6, UCHL1, TACC1, FDPS, ATP6V1E1, DYNLRB1, CDK6, SPINT1, KRT19, SFTPA1, MTHFD1L, CHD4, EXPH5, TSEN15, VEPH1, SPECC1, ANO10, FBLN5, UBALD2, KIF1C, BRI3, LGR4, NEBL, MSANTD3, SCO1, RIC1, CAMK1D, EHBP1, NREP, CCNF, SMC1A, PLS3, CAV1, MCM4, LDAF1, LAMA5, SCOC, MCM10, SNRPD3, CREB3, ATAD2, EYA4, AURKB, IDI1, RANGAP1, NEIL3, CSRP2, DHFR, QPCT, TUBA4A, CTCF, TRMT112, PYCR1, ESYT2, TROAP, TMEM9, FGFBP1, TXNDC11, NCAPG, ENOPH1, RPS11, UPK3B, TMEM109, UNC119, FAM177A1, CCNA2, SLC7A6, PPP4R1, MYO5B, SLC7A1, HDDC2, SEC31A, BRIP1, BID, DIAPH2, MB21D2, HEBP1, H2AC20, MKI67, FERMT2, S100A11, ADGRG6, LETMD1, PPFIBP1, EDEM1, HSBP1L1, MAGOH, ZC3H18, ID1, MYBL2, TRIP13, NUP62, BTG3, RNF181, SYT17, FEN1, TJP1, SCAMP2, COPB2, SEMA3C, USP25, TMUB1, CEP57L1, PGC, PA2G4, ZNF92, ADPRS, GMNN, SUZ12, PTEN, FRY, PLCE1, UBE2J1, C19orf33, PGP, ALPP, KRT7, ZNF322, VEGFB, BAIAP2, GLT8D1, RHOD, SVIL, RBMS2, COL4A4, MXD4, HADH, SLC2A1, CDK5RAP2, TMEM18, NEK6, KIF1A, CEP152, DNAJC10, LIPA, ABCA1, ZBED1, ARHGAP23, SCD, FZD6, MFSD2A, VAPB, PARM1, BICD1, DST, RDX, CRIM1, DEK, POU2F1, TMEM47, LUZP2, HTRA1, EZH2, TMT1A, CDK1, CNTRL, BLCAP, KRT15, KDELR2, SAMD1, FUS, DDX39A, PDS5B, KIF20B, FOXM1, HELZ, DYNC2I2, PTTG1, PXN, ALDH7A1, B4GALT4, LRRC45, MLPH, MAGI3, NEXN, SCEL, GPRC5A, NEDD9, FTSJ1, CDC27, TMEM120B, CEP192, ARHGDIB, SNAP23, GBE1, NUP58, SQLE, SVIP, USP1, PLOD2, DPH3, ANKLE2, CBR1, SEMA4G, CHML, ANLN, ANP32E, APLP2, SERF2, SYNGR2, FXYD3, CTIF, EXOSC8, NUP205, SNRNP40, LRR1, ADSS2, COMT, ETV5, DCBLD1, DOT1L, SMCHD1, EMP2, IL18, KIFC1, STMN1, H4C8, TOP1, TCEAL9, CLDN9, ENC1, LHFPL6, CTNNB1, CYP1A1, JPT1, JDP2, STARD13, TRNP1, RAB14, TENT5A, NUDC, POLA1, SESN3, BRD8, FAM107B, IGBP1, GPSM2, CAVIN3, ARL2BP, CCND3, CELSR1, PROS1, PCSK9, SIVA1, MBP, ARID1A, TMEM98, HAT1, GPR161, MGST3, SLC38A1, NFE2L1, QKI, FUCA1, DLGAP5, CDK16, TENT5C, FDX1, PARP1, HLA-A, TCOF1, NQO1, LAPTM4B, CENPK, PHF19, PDE7B, PRPF4, IFI27L1, SFTA2, REEP1, PLK4, RNF41, HSPH1, MAB21L4, DSP, MCM7, ZNF608, INO80C, NUDT9, GSTA4, COL4A2, KCNN4, KCNMA1, HSPA5, ABHD2, PTPRF, MARVELD1, TMEM52B, LDHB, FANCA, MGMT, CTTN, STC2, PRSS8, ARPC5L, TPM3, FN1, MTCH1, PDGFA, ADRB1, SRRM1, VDAC1, NPC2, PKDCC, SLC1A1, MCM3, FLNA, ASPM, FAM111A, SSRP1, SORBS3, LMNB1, ABCA8, CEP295, VCL, GNAQ, GGA2, ACTL6A, CKAP2, CDK4, TANC1, TEAD4, MDK, ENPEP, GTF2A2, SLC7A7, RRP7A, CCN1, BCAT1, MAT2A, SEMA5A, SEMA3A, CEP55, SEMA3B, H1-4, TPM4, GLCCI1, CDCA8, SMARCA1, NDUFAF3, PHLDB2, ANO6, MCUB, TMEM45A, GPT2, NUP155, GADD45B, PSMC3, CDR2L, CEP135, AKAP13, AURKA, PRTFDC1, RBM8A, LAMC1, METTL4, ACSL4, OLR1, TPD52L2, RBMS1, OTULIN, PXDC1, CCNB1IP1, CAMTA2, SOX4, ASF1B, LDHA, AREG, ACTN4, TMPO, PLK2, NR6A1, CA8, HNRNPDL, KIF14, PRPSAP1, MAGOHB, FARSB, NAE1, RAD21, PDLIM1, INCENP, PET117, AKAP9, GLB1, DNA2, HMGB2, CCNB1, ETS2, CLDN18, DEPDC1, SLC4A2, NUDT4, ENO2, SLC16A1, CDC25B, ITPRID2, TDRP, ZBED2, DNAJC9, SLC2A3, ALDH3A2, ELF3, PSMD2, LARP4B, SNX14, STX7, INPP5F, NDFIP2, ITGA3, DENND3, SLC34A2, ITIH5, STXBP6, CLDN4, CDKN2C, SORBS1, PDXK, ARL2, KCTD9, ZNF503, FADS3, LPIN2, CKS2, RHOC, EPAS1, JUN, RBM17, PRIM1, NRG1, TRAM1, BARD1, ALDH1L2, SPRING1, ALKAL1, ASF1A, DSTYK, PSIP1, P3H2, TSPAN13, MYL9, PRAG1, BEX3, MORF4L1, SPIRE1, SRSF2, DAB2, TSPAN4, ARHGAP45, SH2D4A, MVD, ULK2, RRM1, POLQ, PELO, CDC45, ANXA2, SPARC, LSM14A, RAD51AP1, OSMR, RNF5, PFKP, PXMP2, CPAP, MBOAT2, CDKN1A, KRT10, LGALSL, LMO7, PCDHA12, KRT8, CCDC14, CCN2, PCGF5, CAMK2D, ACBD3, NRGN, PSMA7, RRAS, LAMP3, BORA, SDCBP, ATP1B1, ATAD5, ALDOC, NUCKS1, KRT80, ARL4C, CNN3, AMOTL2, BSG, SRSF3, RNPS1, H2AC12, SMAD7, ARHGAP5, CCDC34, ZWILCH, PLAAT3, PPP1R14B, FKBP10, ALCAM, TRPC6, ANXA11, KPNB1, C11orf96, HLA-DQB1, LRP1, GCNT1, TPX2, CEMIP2, CDC25C, NMU, CIP2A, CARMIL1, TPK1, ACTN1, DIAPH3, CDT1, CXCL8, TK1, YEATS2, MAPK13, H1-3, CDCA4, TPI1, NSMCE4A, EGFR, PPM1G, BAAT, LGALS3BP, SECISBP2L, BIRC5, CENPO, NUP188, GSN, CLDN6, DHCR24, ANKRD1, ANXA5, GOPC, MSRB3, SFN, NUF2, CGN, OIP5, UBE2Q1, APC, CTNNA1, ALAS1, HNRNPH3, CYB5R3, TOP2A, FBN1, DBI, YWHAZ, SMC4, NUDT15, MYO1B, WFS1, UGCG, CRIP1, ANXA1, NCAPH, NETO2, SEC61A1, EIF4EBP1, ELOVL1, F3, COXFA4, PPT1, PYGL, CRISPLD1, VCAN, DNM2, HMGCS1, CMSS1, CSE1L, LTBR, SCRN1, ARL8A, ESPL1, GRINA, DMAC1, H1-5, CYB5R2, KNL1, VPS29, ELOC, ERGIC1, DEPDC1B, SLBP, MRPL37, EIF3E, MEST, TEX30, UXS1, EHD2, ILF3, DAAM1, HMGN5, PARP2, NDRG1, CYTH3, ITGB1, KIF18A, SFPQ, CFAP20, CENPE, MAP4, EPRS1, CDCA5, CRYM, H2AZ1, GAS2L3, PNRC1, NET1, WDR41, OSR2, TARS1, SAT1, TRIM2, SNRNP25, HJURP, TES, TMEM125, SMPD1, LAMB1, SCPEP1, PHACTR2, HPS5, INSIG1, SMC2, LEPROT, EBP, SLC39A1, MAP3K20, CLDN3, CENPF, SYT16, PFKFB3, CCND1, ACYP1, ZFP36L2, LUM, PLXNA1, MINDY2, SPDL1, LAMA3, AKAP12, HMGB1, SNRPD1, TNNT2, KNSTRN, PRMT2, ASPH, C1orf116, SCD5, TCF19, SGO1, ERRFI1, HAGH, GMDS, MXRA7, RIC8A, ATP2C1, WEE1, ACLY, KIF15, PBK, CXCL2, SRSF10, KIFC3, PRXL2C, HNRNPUL1, STK26, KIFAP3, RASL11B, IGF2BP2, PXDN, TXNRD1, SEMA3E, AKR1B1, CIT, PSAT1, TCIM, ACSS2, SASS6, LIMS2, ALYREF, NUDT16L1, CIAPIN1, FAT1, FDFT1, LRRC42, IFNAR1, STIM2, TBC1D7, SLC35A3, GIPC1, SPAG5, FAM111B, TNIP1, PPP1R14C, MGAT3, ITGB1BP1, CEP78, C1GALT1, DDAH1, GRHL2, TIMELESS, MAN2A1, NDE1, CAST, EMD, CERS2, RND3, DAD1, SWAP70, H2AC16, ZNF597, SNX18, LIN7A, RHEB, SPTBN1, RASSF6, AGRN, TMEM106C, BUB1B, UNC13D, MAGED1, SRRT, FTH1, TUBA1B, IMPA2, AGPAT1, SNRPG, COL12A1, LBH, RCCD1, FAM50A, TMEM107, PPIG, GEN1, SLC43A3, PTPN14, FBXO5, PLEC, NUDT1, PNPT1, KIF11, LRRCC1, ORC6, SPP1, FGF20, PLLP, RASAL2, ARL6IP1, ELAPOR1, PSMC1, RPA3, IPO5, UBA1, CEP70, NEDD4L, EID2, IFI6, RPP30, CKAP4, RFC4, NDNF, TGM1, ADAMTS1, DIAPH1, CDKN2D, SLC44A2, MRPS23, HNRNPD, RRM2, RAPGEF2, HSPA8, MXD3, KIF4A, NUP107, LBR, SFTPD, BDNF, ARRB1, RAB8A, SELENOS, BACH1, TLCD4, ORMDL1, NTM, ICA1, UQCC2, MAN1A1, EIF4E2, SPRY2, TMSB10, DCXR, SERTAD2, MPHOSPH9, ARAP1, DOCK11, DSN1, HBEGF, STX2, ABAT, SAP30, SMYD2, CYP51A1, MIS18A, DDA1, SNRPN, SLC12A4, LMNB2, PRC1, TMED5, SGO2, ODF2L, NIBAN1, CENPH, CCDC18, BCAM, APCDD1, CEBPD, DIPK2A, PBRM1, SPAG1, BTG1, ITSN1, SRSF7, CTSH, MRPS25, FSTL3, SYTL1, CA2, INSIG2, TCF7L1, EIF2AK4, GPM6A, PTPRM, CEP290, ITM2B, FHL1, PAPSS1, SMTN, SQSTM1, UBE2T, ARL13B, GINS1, COXFA4L2, RAD51C, TYMS, PALS1, DPP7, ADIPOR1, CD47, POC1A, GDI1, HAX1, DDOST, CDC42SE1, CKLF, RAB27A, SLC25A36, GPC5, TMEM255A, RBL1, CENPA, ODC1, CKAP5, CALM2, RAPH1, TMEM97, B3GNT7, SMAD3, TSC22D1, AQP4, MAOA, DDR1, SMS, BLM, FOSL2, THRAP3, ERO1A, EPB41L3, PPIB, PDLIM2, ARHGEF26, COL2A1, KIRREL1, RIF1, XRCC5, POLR2L, PRDX6, RTN4, DHCR7, BPNT2, CUL3, SNX17, ATP6AP2, FRAS1, GSTM3, TGFBR2, CBX5, PON2, ICAM5, H3C7, HP1BP3, UQCC3, FSCN1, ADAM10, ARPC1B, TTK, CENPN, VMP1, ATP2B4, AK4, SLC40A1, MGST1, RANBP1, PCMT1, MRPL14, WWC1, TLN2, GPX8, MARCKS, AGPAT2, PALLD, IGF1R, DNAJC13, NCAPD2, RIPOR2, VRK1, RRAS2, RNF126, LMO4, NSDHL, PTN, HES4, SLC25A1, TIMP2, JTB, VSIG10, IAH1, CAPN2, KNTC1, USP3, SHISAL2B, CFLAR, DRAM1, MAP7D3, ATF4, ABHD17C, STOM, GTSE1, STAM, TINAGL1, SPRYD7, SDC2, WNT4, LSM2, KLHL5, POLR3D, ROBO1, SLC12A2, RAB2A, LRRC8A, VKORC1L1, NCKAP5, LSM3, TDRD10, RFTN1, ASAP1, KPNA2, CCNB2, AARD, HMGCR, ICAM1, CYSTM1, PTP4A2, EXOSC9, FADS2, PPP1R1B, MIS18BP1, IQGAP3, ANKRD29, SCAI, CDKL5, LOX, CRABP2, SLC1A5, HOPX, CENPU, NAP1L4, CHAF1A, UTRN, EMP3, PRR11, FLII, PCLAF, SSR3, DCP2, RIOK3, NR4A1, SDC1, KISS1R, B2M, TFF3, HNRNPA3, ITGB4, DHRS3, IRX2, SLC22A31, CAPNS1, LRRC75A, HIRIP3, BUB1, PLXNA2, CENPC, METRNL, CLU, NFATC2IP, MSH2, UPK2, TP53I3, C5orf24, CCDC50, DUSP1, MUC1, SYNE2, RMI2, AP1S2, RPL39L, SNX24, EIF4G1, JADE1, MYO9A, SLF2, DLC1, RAP2A, GADD45GIP1, YEATS4, CDC42EP2, TXNDC17, TUBB4B, RFC5, DESI2, CTSC, C16orf89, NUAK1, MYO1C, TUFT1, VAT1, RNF8, NAA20, SKA1, MYL12A, YWHAE, RNF26, RECQL, TRIM8, ZFP36L1, LAMC2, NUDT8, MTHFD2, FADS1, SKP2, OAZ1, IDS, FAM110B, CLSPN, WBP2, KIAA0319L, ANOS1, ARF4, VGLL1, KIF22, HDLBP, MACC1, RDH10, TMEM160, TMEM243, CRLF1, MORC4, RPL36AL, WFDC2, PLAGL1, CPEB4, ARHGAP11A, DUSP23, GNAZ, GALNT18, TUBB6, MNS1, COL8A1, RNASEH2B, FSTL1, EHD1, PHKA2, GALNT7, ADAMTSL1, FLNB, UBE2C, CDKN2B, VDAC2, FABP5, SCNN1A, ETF1, H2AC11, DNAJB1, HNRNPF, SCAF11, DAPK2, NPNT, DKC1, NABP1, LMNA, ARPC2, SLC39A8, LGALS3, PRSS22, CDV3, MYL6, PHLDA1, AGER, CDK2, CFD, GPC6, CD24, RAB31, HELLS, KLF6, CAV2, SPTAN1, TXNRD2, WIPI2, FOS, PPP1R1C, EIF4H, DBF4, BCL2L12, AHNAK, FANCD2, RASSF7, NLN, CD164, SH3BP5, NECAB3, MND1, PCNT, NPR3, CALD1, SHCBP1, SAMD4A, FNDC3B, PRKCZ, PPM1K, UBE2E1, GSR, ANXA3, KTN1, FKBP14, BUB3, ABL2, S100A10, PSRC1, SOX2, ADAM9, TNFRSF12A, EFEMP1, PEDS1, JPT2, ME1, SCARB2, PIP4K2C, PCM1, CITED2, SKA2, RFC3, PARD6B, ABCA7, SSR1, GLO1, TFDP1, OPN3, MAPK4, EDIL3, INF2, ID4, ACAA2, CACYBP, EPHX1, SLC7A8, DSTN, CD63, PLAAT5, PCNA, RAB40C, CDKN1C, TACSTD2, EVA1A, RTL8C, VLDLR, G2E3, CD9, CST6, CDCA3, DMD, S100A16, TIAL1, ZWINT, MTHFD1, PHGDH, WSB1, LTA4H, PCYOX1, HES1, ATP6V0E2, RAB11FIP1, SH3BGRL3, MDFIC, SCLT1, SLC16A3, WWC3, PGM1, GRPEL1, NCAPH2, ASAP2, YIPF3, IRX3, POLR3K, MID1, FTL, CTDSPL, HAUS8, MSMO1, YIPF5, PLEKHA5, BNIP3, ASNSD1, TOR1AIP2, CTNNAL1, GDF15, LSS, SERPIND1, DHTKD1, MCM8, SDR16C5, CKB, C21orf58, CADPS2, EMC6, CXCL17, CYBA, GSTM4, ECHDC1, EPS8L2, NDST1, CLIC1, POLD3, WWC2, H1-10, RXYLT1, PIK3C2A, S100A13, ROR1, RNF24, EDN1, ARHGAP35, LRATD2, SCCPDH, STIL, GYS1, RHOF, FOXC1, STAT1, JUP, GMPS, BRIX1, PRKDC, HNRNPR, C12orf75, CELF2, MEGF9, KHDRBS3, EML4, KRT18, VDAC3, BMP5, LDLR, OPTN, FAM13A, PIMREG, KRT13, RGCC, WTIP, JUNB, DUT, RIIAD1, CENPX, SMC3, SYDE2, MSN, NOP56, VEGFA, RFC2, UBL3, CASP6, DNMT1, MKNK2, RAB30, NCAPG2, TTC39A, CHEK2, NUP50, ABCC4, CENPM, RAD54L, DAG1, REX1BD, PGRMC2, CCT6A, PRXL2A, CDCA2, NIBAN2, KGD4, FCGRT, KCTD3, CAVIN2, PTGES3, SFTPB, TST, XPO1, ANKRD18B, H4C3, TRIM16, HERPUD1, TIMM10, CLTB, LMF2, EPB41L2, KRT4, GFRA1, NUP85, ESYT1, SUMO3, MRS2, DDT, TENT5B, UPP1, PLK1, KIF18B, RHPN2, AGTPBP1, S100A6, IGFBP7, ATP5MG, IGFL2, BRCA1, FAM184A, NSG1, RAN, APOE, CELSR2, THSD4, CUX1, HMGN2, BMP4, ATP6V1D, FLRT2, HIF1A, LRRC59, EPS8, SMC6, ATP13A3, GAPVD1, RAD23A, H3C8, NCAPD3, TMSB4X, IFT57, BRCA2, IFT25, CRYBG2, SLC6A8, SHISA2, GALK1, SH3RF1, GTF3A, LATS2, CRELD2, EDN3, RPA1, FOXP1, NUSAP1, TLCD3A, MRE11, HOOK3, MRPL17, MT-ND4L, TNNC1, INAVA, PEA15, EPB41L5, ETV4, ECT2, HDGFL3, TMC5, KLF5, PHACTR3, DCK, ANKRD65, RPA2, SPC24, PHPT1, PDE7A, SYNE1, CFL2, HSPG2, PPP1R14A, TMEM138, CLIC3, C1orf198, PPFIA1, FOLR1, MISP, IRF2BP2, STX11, PLEKHJ1, NOC3L, BCL2L1, CEACAM6, WDR91, MYL12B, SLC50A1, IGFBP5, ANXA4, EGR1, CDC7, MAD2L1, KIF2C, RNF10, TUBG1, TMEM25, DSCC1, TFAP2B, RAB15, CORO1C, SKA3, RIN2, PRELID3B, HSP90AA1, MCM6, TTC7A, ARHGAP28, TUBB, CLIC5, GFPT1, RNF144B, GREM2, CRK, ZMYM1, NANS, CAVIN1, TUBGCP3, GLS, MRPL2, MZT1, SPC25, HEG1, TBC1D12, TOPBP1, COMMD4, FAM114A1, SLC22A23, LSM6, CAPN6, CITED4, SSR4, IARS1, CARHSP1, AFAP1, SACK1D, PRDX1, DAPK1, UGP2, PTDSS1, CDC20, H3C2, MESD, IFNGR1, TRIM44, MVK, AMN, CADM1, PRICKLE1, CCDC57, PTMA, PFDN1, EBNA1BP2, BRI3BP, LIMCH1, SFTPC, CKAP2L, AP2B1, GOLGA2, PAWR, CBX1, QSER1, GINS2, NASP, H2BC9, SAPCD2, TMEM141
Column: NIHMS1988776-supplement-Table_S2.xlsx-Fig_3_-_WT_YAP_YAP5SSA-Unnamed_6

Paper: PMC11147407 (part 2 of 3)
